Source: Rummagene, which extracts columns of genes from supplementary tables. Genes are given as human symbols even where the study used another organism, and not in the table's order.

Genes (108): PTGR3, C17orf75, CPEB1, RNF112, GNAZ, PMEPA1, TUBA8, CDC6, CDH3, LRFN1, HOMER3, GOT2, BMP2, DUSP14, TSPYL2, SEMA6B, TEKT5, SLC24A3, PORCN, SPIRE2, ZNF671, AP3B2, GPI, MAGEE2, RNF157, PHF20, C19orf73, ELAC2, TSC22D3, DDX24, SGSM1, NHSL2, GNA11, SIRPB1, SUGP2, MOCOS, ARHGDIA, RHOT1, SYP, ACE, OPA3, RMC1, ERVK3-1, RTTN, MAGIX, NUDT21, BBC3, CSTF2, ST8SIA3, TIAM1, SAFB, NPTXR, PVALB, DMKN, NAA20, SLC35E1, IGLON5, NAP1L2, SYAP1, PIGS, TTC9B, LRRN4, NIP7, BAHD1, TERF2, ZNF93, MN1, BORCS8, C17orf107, TRIM37, MCF2, NKPD1, PROSER3, KIRREL2, RRN3, LASP1NB, SCAF1, MFSD11, ACBD4, IER2, PTPRM, HAS3, ZNF778, PRR19, RADX, ZDHHC15, LRP3, CTSA, CPNE7, FITM2, DIRAS1, DOK5, SAMD10, MRTFB, PWWP3A, NANP, RALBP1, TLK2, NDRG4, KCNS1, ALKBH6, CACNG3, KCNN1, GSPT2, RASD2, GRIN2A, CASK, NRSN2
Column: elife-70779-fig8-data2.xlsx-Raw_enrichment_results-Unnamed_1736
Caption: of the adjusted p-value of each term. See also Figure 8—source data 1 and **Figure 8—source data 2**  Enrichment results of the genes in the consensus module (colored ‘turquoise’)

Genes (108): SUGP2, GALR1, TRMT2B, AP3B2, NPIPA5, ATRX, ZNF814, PLD3, PSMD11, CFAP61, GOT2, NCAN, CCDC32, QPCTL, ZNF529, ATF7IP2, LDOC1, ALDOC, TMEM191B, NHS, BCR, RBFOX2, GPI, ZSCAN22, NOB1, ZNF682, ZNF335, MAGED1, HEXIM1, FGD1, CACNA1A, PDCD2L, CBX6, CELF5, MED26, VAPA, CAMTA2, BMP2, TANC2, BLOC1S3, TIMM50, PITPNB, TMEM145, ANKRD29, PLK5, THOP1, AURKA, TANGO6, MAFG, TRIB3, TCF25, TIPE1, MAGEE2, TSC22D3, SPATA2L, CHIC1, NPHS1, ZKSCAN2, COX10, PPFIA3, CACNA1F, SIRPA, RTL5, KRABD4, GPR179, ACSL4, KCTD17, PRMT1, MEIS3, KRT222, RAB12, PIGT, OGFOD1, KCNH6, PLXDC1, TCEA2, RHBDL3, CDH8, EBP, CHTF8, HOMER2, HUNK, RNF128, SMG8, TERF2, EPB41L1, TMX4, TTPAL, FHOD3, PARN, PIK3R2, CPNE7, CCNP, PROSER3, PPP4R4, ARMC6, TK1, NEDD4L, GRK3, TVP23A, CBLN2, VSIG10L, HSD11B1L, TM9SF4, LRFN3, PRPSAP1, SLC47A1, RAB22A
Column: elife-70779-fig8-data2.xlsx-Raw_enrichment_results-Unnamed_1737
Caption: of the adjusted p-value of each term. See also Figure 8—source data 1 and **Figure 8—source data 2**  Enrichment results of the genes in the consensus module (colored ‘turquoise’)

Genes (108): MIS18A, CSTF1, FOXRED2, HIPK4, UTP4, TEKT5, SLC16A2, ZFP3, SLC25A42, HEXIM2, BEAN1, RAI2, NOB1, TTC39C, ARMC6, RPUSD2, MAGEE1, DLGAP4, GDPD1, CDH8, RAB3A, HAS3, SELENOV, ZNF554, UBE2O, C17orf75, CBX7, SLC9A7, GLA, TBC1D25, ZNF626, TSC22D3, HAPLN4, NOMO1, DIAPH2, SLC2A11, KREMEN1, MYADML2, RTL9, BMERB1, INSM1, ASPHD2, PPP1R3F, FXYD7, PLCB1, DMWD, GRP, PDYN, CITED1, TUNAR, NAPG, TMEM38A, BTBD1, OPRL1, ZNF382, SOCS7, KRT23, CDK5R1, PGS1, FAM222B, TMX4, CDH22, AFF2, MAGED4B, ZSCAN1, ZNF584, HS3ST3B1, CYB561, LONP1, NAPB, FZR1, HOMER2, CCDC47, MAGED2, FANCA, NUP93, NETO1, AKAP10, EXOC3L2, VAPB, PHLDB3, KIRREL2, KCNG2, SLC17A7, CLEC16A, PTPRS, WFDC2, REXO1, ZNF649, CELF4, PLD3, SLC8A2, CPT1C, SPATA2L, ACSL4, ZNF181, KIF3B, ZSWIM4, SRXN1, MC1R, DGCR6, EXOSC6, SERINC3, RALBP1, HS3ST4, SYNE4, TMPRSS6, CACNB1
Column: elife-70779-fig8-data2.xlsx-Raw_enrichment_results-Unnamed_1738
Caption: of the adjusted p-value of each term. See also Figure 8—source data 1 and **Figure 8—source data 2**  Enrichment results of the genes in the consensus module (colored ‘turquoise’)

Genes (107): CILP2, TTC19, SYNE4, DMKN, AP2A1, PALM3, CYGB, KDM8, BTBD1, SCRT2, ASIC2, IDS, ATRX, FMNL1, SYNGR1, GNAL, PDE4C, EXOSC6, CLIP3, USP22, MFSD12, TP53RK, TINCR, NUP88, RIT2, SLC66A2, PPP2R1A, ACOT8, ZNF66, GH1, CABYR, SIN3B, NDRG3, FLOT2, RAD51, WDR13, GPRASP1, C14orf132, CMTM1, DGCR2, PKIG, ZNF132, MLLT1, RAE1, PLCB4, HPS4, VAPA, BEAN1, EID2B, ACSL4, EPOP, KPTN, BORCS8, NEFH, TUBB3, YPEL2, TVP23A, NOTUM, ZNF30, SYNDIG1, TMED6, URB1, ZNF556, LOC102724594, PDXDC1, HIPK4, ZSCAN18, PAK3, CHTF8, CACNG2, AARS1, MYPOP, NAPB, USP27X, ZNF585A, PCDH19, LRFN3, CDK16, ACE, SCML2, TIMP2, RNF152, FANCA, ARL2BP, STAC2, ABCC1, SPIRE2, KRT17, SSTR3, FGD1, DNMT3B, TM6SF1, CHIC1, UPB1, STK35, RMI2, SCAF1, ANKEF1, NEXMIF, GNAS, PTGR3, ZNF575, PSMD11, UBQLN2, MARK4, SPTBN4, KLF16
Column: elife-70779-fig8-data2.xlsx-Raw_enrichment_results-Unnamed_1739
Caption: of the adjusted p-value of each term. See also Figure 8—source data 1 and **Figure 8—source data 2**  Enrichment results of the genes in the consensus module (colored ‘turquoise’)

Genes (106): ISM1, ZNF610, SPIRE2, RBFA, TRO, UTP4, NECAB3, RELCH, TRPC5, GCHFR, ATF5, DYRK1B, SYNJ1, KCNH6, SCN4A, CDK5R1, PRKACA, ZNF329, ZNF208, SULF2, CLTCL1, NOVA2, HAP1, NUDT10, DSN1, SGSM1, ZNF41, SYT4, SPIN3, TMEM132E, ZNF529, NAPG, RAC3, TMC2, CSNK1G2, PIP4K2B, ALKBH6, KCNK15, CLEC16A, FBXL20, PRMT1, OCEL1, SYNDIG1, RBM11, ZNF541, TCF25, NCAN, SAFB, PCSK1N, SPTBN4, ZDHHC15, RRN3, ZSCAN2, ZNF875, CENPV, CMTM4, ZSWIM3, MPPE1, CMTM1, GPRASP2, JMJD6, ZNF521, CX3CL1, UPK1A, PGK1, ELFN2, ST3GAL2, ARMCX1, TM6SF1, ATRX, DCX, APMAP, LAMP5, MAP3K14, DMKN, DHRS13, MGAT3, TERF2, GALR1, PBX4, CANT1, PIP5K1C, RS1, PMEPA1, LSM14B, DEF8, SSBP4, LTBP4, SLC25A41, TMEM185A, ZNF57, ZNF324B, PVALB, NOMO3, MN1, KCNJ12, FAM110A, AARS1, GSKIP, SNN, GSG1L, THOC5, DHX40, ERCC2, XRCC1, RPAIN
Column: elife-70779-fig8-data2.xlsx-Raw_enrichment_results-Unnamed_1740
Caption: of the adjusted p-value of each term. See also Figure 8—source data 1 and **Figure 8—source data 2**  Enrichment results of the genes in the consensus module (colored ‘turquoise’)

Genes (107): LONP1, ZNF544, NOP56, ZNF569, ZNF14, RSPO4, SLC35A2, KCTD17, TASP1, CLIP3, SRC, NOB1, SPIN2B, RBFOX3, MIEF1, SS18L1, ZNF77, NRIP1, TJP3, ASIC2, MFSD11, CTSA, APMAP, VRK1, PAK5, ACLY, PROSER3, ZNF473, ZNF28, ZNF830, AFG3L2, UPK1A, ZSCAN2, HDX, ABHD8, TXNDC11, NUDT11, BMERB1, RIMS4, IL13RA2, NEUROD2, HSFX1, ZNF592, POLR1G, NUMBL, HAPLN4, CA7, KCNG2, NOS2, CLTC, ENTPD6, TNFRSF11A, GRK3, IL34, GPRASP3, CIAPIN1, ZNF382, CCDC144A, PDHA1, CRHR1, SBK1, LASP1, DUS1L, MAGEH1, ZNF546, KCTD1, CPT1C, KCNB1, SYN1, TRPC5, ST3GAL2, GNAL, RMI2, ZNF324, PPP5C, RAB22A, RHOV, NIPSNAP1, PGK1, MC1R, NIP7, ZNF726, PITPNM3, ZSWIM9, SEPTIN5, BEX5, MAP1LC3A, CCDC47, MAGEE2, AP3D1, PDXP, TM6SF2, ADNP2, IFNAR1, SLC25A23, DOC2B, SEZ6, ARK2N, ADGRL1, CMTM4, IRGQ, PITPNB, RGS9, ELL, HTR2C, TCF25, LTBP4
Column: elife-70779-fig8-data2.xlsx-Raw_enrichment_results-Unnamed_1741
Caption: of the adjusted p-value of each term. See also Figure 8—source data 1 and **Figure 8—source data 2**  Enrichment results of the genes in the consensus module (colored ‘turquoise’)

Genes (109): CHMP1B, GRIPAP1, NDUFAF5, ZNF385C, SH3KBP1, TM6SF2, ZBTB45, WDR44, C2CD4C, PGAP3, JSRP1, KCNC3, RRAD, ERVK3-1, FOSB, LASP1NB, CHM, RAB9B, KIAA0753, ZCCHC2, TUBB3, MC1R, NPIPA7, ALPK3, ABCC1, ZNF468, ZNF529, VSTM2B, MLLT1, PLD6, GIT1, TOMM34, LIG3, SNN, YJEFN3, HRH3, ARK2C, CACNA1I, AKAP8, PTPRA, POLR2C, ZC3H7A, TUBB4A, ANKEF1, EGLN2, TMEM143, GTPBP3, RPS6KA6, ZNF829, CDH2, ZNF682, AP2A1, KCNN4, USP51, GGT7, CABP7, DNAJC28, SEZ6L, FASN, TMED6, ZXDB, ZNF592, PGK1, USP25, NLK, SPPL2C, PROSER3, ZNF570, ZNF335, ENTPD6, PTGIS, PYGB, CD99L2, CACNG5, EXOSC6, TK1, PLXDC1, VAC14, TMEM74B, GNB1L, TMSB15A, TMEM132E, TLE6, VAPB, TMPRSS6, BCL11B, CA7, GSPT2, REX1BD, XBP1, ZNF630, SLC66A2, VPS18, ZNF567, SCN4A, CBX8, PTRH2, ZNF780B, MATK, TTI1, SULT1A1, KIRREL2, PNMA8A, CEP76, IL34, RPH3AL, NUMBL, GALR3, KLHL13
Column: elife-70779-fig8-data2.xlsx-Raw_enrichment_results-Unnamed_1742
Caption: of the adjusted p-value of each term. See also Figure 8—source data 1 and **Figure 8—source data 2**  Enrichment results of the genes in the consensus module (colored ‘turquoise’)

Genes (108): YJEFN3, TFE3, ZNF626, RAD51D, B4GALT5, ZCCHC3, CDH22, CABLES2, RRAD, PSPN, SHC2, VAC14, CDH7, NCAM2, TLE5, CES4A, ZFR2, SEH1L, LOC122526780, GART, SYNGR4, ATF5, PNMA8B, RADX, KLHL26, FTSJ1, B9D2, AARS1, PRRG3, ZSCAN22, ALPK3, FLCN, GINS1, RTN2, UNC13A, LINGO3, NPIPA9, CSNK1D, PBX4, DOK4, ST8SIA5, PSMD3, AVP, FKBP1A, MPPE1, ZNF830, TERF2, ADSL, DEF8, GPRASP2, SLC6A4, KCNH4, TXNDC11, WIZ, CACNB1, PLXDC1, LYPD5, LIAT1, CACNG4, TUBB3, APPBP2, LRFN3, NTRK3, EGLN2, TMEM97, ZNF711, C19orf12, MAGED1, ZCCHC12, WDR44, MACROD2, RTL10, LSM14B, ANKRD54, CYP46A1, KREMEN1, RSL1D1, NOMO3, SLC32A1, PYGB, ASPHD2, PGS1, B4GALT6, RPS6KA6, AMER1, MMP24OS, EIF3C, ZNF845, ZNF875, SNAP25, TTC9B, SPIN3, MCOLN1, KCNS1, CBX4, ZNF382, EIF1AX, ARL17A, DIAPH2, CALB2, GARIN5A, SSTR3, CHAC1, FAM156A, RGS9, ZNF829, CCDC157, RBFA
Column: elife-70779-fig8-data2.xlsx-Raw_enrichment_results-Unnamed_1743
Caption: of the adjusted p-value of each term. See also Figure 8—source data 1 and **Figure 8—source data 2**  Enrichment results of the genes in the consensus module (colored ‘turquoise’)

Genes (106): CALB2, RNF128, SLC5A3, HPS4, EIF3L, AFG3L2, ISM1, NANP, ACTR5, MED31, CCDC120, STAC2, RNMT, CCNE1, GID8, CHP1, DEF8, GABRQ, CD226, SYNE4, ELFN2, BCAS3, SIRPA, ASPDH, PHLPP2, ZCCHC12, MSL1, ARVCF, EBP, TP53RK, PCDH19, MADCAM1, ZNF235, ATP6V0A1, CACNG1, UBOX5, HDX, CYP2A7, ZNF473, CILP2, ZNF584, GSPT1, TIMP2, STEEP1, DYM, TSPYL2, CACNB1, ZNF66, GNA11, CCNP, WNT3, RNF215, DET1, BOLA2, CALM3, SYS1, MED9, TMPRSS9, GRIN2D, PRKCG, MAP1S, ADAMTS5, ST3GAL2, EML1, MMP24, ATP1A3, CRTC1, SLC9A5, FLRT3, SPATA2, NF1, SIPA1L3, OPA3, VMA12, ADNP2, RASL10A, SLC25A23, ZC3H7A, CHM, LIG3, MAGED4B, ZNF14, NTRK3, CAMSAP3, VPS53, NLE1, NRSN2, TBC1D16, ZNF569, ZC4H2, SPIN2B, RPS6KA3, FOXK2, SS18L1, KATNB1, GINS1, NOB1, ZNF567, GAREM1, CES4A, GPRASP3, ATCAY, AP1M1, CACNG5, ZNF585A, SLC25A17
Column: elife-70779-fig8-data2.xlsx-Raw_enrichment_results-Unnamed_1744
Caption: of the adjusted p-value of each term. See also Figure 8—source data 1 and **Figure 8—source data 2**  Enrichment results of the genes in the consensus module (colored ‘turquoise’)

Genes (108): ZNF132, CRB3, RASL10B, TRIB3, GEMIN4, NKRF, NMRK2, PRPS1, SLC16A8, ZNF93, ZXDB, DIAPH2, HIPK4, ST13, LRRC36, ZNF793, CEP76, DACT3, PDYN, PPP1R16B, GDE1, ACOT8, BCAS4, TANGO2, NSDHL, SLC9A5, NANP, EXOSC6, COASY, RAD51D, INSL3, ZC3H12B, FASTKD5, APOOL, SHISA9, TSHZ3, RAPGEFL1, ZNF233, PGRMC1, DPF1, SYP, CBLN2, IL34, ZNF574, ZNF714, CHRNA4, EVL, CSTF2, NPIPA9, SLC35E1, RAB40B, AP1B1, TIAM1, BFSP1, SULT1A4, LIPG, LRRC37B, C2CD4C, KCNE2, STAC2, ZNF875, UQCC1, SARM1, RTF1, CANT1, HRH3, ZNF821, BEX1, RAI1, LRRC4B, ZNF519, HOMER3, HCN2, GNG7, CACNG7, C17orf100, QPCTL, CACNG4, RSL1D1, PSMD12, DBNDD1, MAPRE2, ALKBH6, SGSH, MN1, CYTH2, CELF5, RPRML, KCNB1, MACROD2, CLIP3, PDXP, PBX4, METTL2A, TBC1D25, SLC35E4, FAM156A, WNK3, CLEC4G, USB1, CNKSR2, ZNF829, PHLPP2, MESP1, B9D2, MCTS2, GARIN5A, FBXL20
Column: elife-70779-fig8-data2.xlsx-Raw_enrichment_results-Unnamed_1745
Caption: of the adjusted p-value of each term. See also Figure 8—source data 1 and **Figure 8—source data 2**  Enrichment results of the genes in the consensus module (colored ‘turquoise’)

Genes (105): PTGIS, NPIPB12, RHOT1, POLRMT, STK35, FKRP, GLOD4, FLRT3, WIPF2, DOP1B, FZR1, WDR13, EEF2, ZSWIM3, DMWD, KCNN1, CCDC188, ZNF875, KCNQ2, LZTS3, NEFH, KCNJ4, HUNK, PCDH19, FBXL20, DBNDD1, ZNF569, DIRAS1, FGD1, ZNF711, POLR3F, ADNP, SLC26A11, PSMD12, NLE1, NEUROD2, VAC14, TOMM40, SLC25A42, SPAG4, ZNF567, USP27X, ATP1A3, SEPTIN6, TBCD, KLHL34, SACK1D, MMP15, CSNK2A1, TPX2, MESP2, MRTFB, TOM1L2, LRRC36, DEDD2, SYT3, THUMPD1, MCTS2, CLIP3, PITPNB, SPINT2, LRRC4B, MLX, GCAT, ZNF208, ARHGEF9, TUBB4A, ZNF324B, LMTK3, L3MBTL2, PRR36, ZNF821, SHC2, NETO1, DEGS2, NKRF, ASGR1, GGNBP2, MYO5B, CACNG8, ANKRD27, AARS1, HSD11B2, MED26, ITPKA, OSBP2, GSPT1, PSMD7, ACSL4, AR, NPEPPS, DOC2B, CBX8, ZNF93, TLK2, ZNF682, INO80C, KPNA2, SPTBN4, TCEAL1, ESCO1, RNMT, TRMT2B, PNMA3, CABLES2
Column: elife-70779-fig8-data2.xlsx-Raw_enrichment_results-Unnamed_1746
Caption: of the adjusted p-value of each term. See also Figure 8—source data 1 and **Figure 8—source data 2**  Enrichment results of the genes in the consensus module (colored ‘turquoise’)

Genes (108): WARS1, ZNF91, TDRD12, GALR3, INPP5J, MRM3, SMPX, RHBDL3, MFSD12, THOP1, XKR7, MAGED2, ZBTB7A, CBX4, ZNF529, PSMD7, ARSG, SULT2B1, RAB9B, ZNF519, MAST3, DHRS11, REXO5, PCSK1N, ZNF569, GID8, MBD1, PHF20, SHISA9, UNC119, TOP1, KPNB1, HSD11B2, UPF3B, RETREG3, PARN, B4GALT5, THOC5, SEPTIN6, CDC6, PCSK2, SHANK1, SPRED3, RASL10B, NOP56, DOC2B, SLC39A6, GDE1, TANC2, GID4, LIAT1, CHM, ZNF570, GLG1, KREMEN1, ZMYM3, PAK3, SIM2, EEF1A2, MBOAT7, NEUROD2, KLK5, AMER1, DDRGK1, IL34, CALB2, ZNF526, TGFBR3L, LTBP4, ZNF829, LTK, RTN4R, QTGAL, JOSD1, BORCS8, TRO, ZNF626, ARHGAP35, RANGAP1, FGF22, KPNA2, MYPOP, CLPTM1, TPX2, CFAP20, ATP6V0D1, MIS18A, CLCN5, ZNF407, ZNF324, MAZ, PGAP3, ENDOV, MOCS3, CTSA, TIMM8A, RMC1, GDPGP1, RBBP9, TNFSF9, TRMT2B, PNMA6A, DLG4, SRXN1, GRIK5, MADCAM1, TMEM38A, SIPA1L3
Column: elife-70779-fig8-data2.xlsx-Raw_enrichment_results-Unnamed_1747
Caption: of the adjusted p-value of each term. See also Figure 8—source data 1 and **Figure 8—source data 2**  Enrichment results of the genes in the consensus module (colored ‘turquoise’)

Genes (109): DRG2, URB1, SLC35A2, MRTFB, CALB2, RPH3AL, PNMA6F, PTPRT, MRM1, GGNBP2, DNMT3B, ZNF570, NAP1L3, NPIPA2, ZNF382, TRO, TUBG1, PTPRA, EIF4ENIF1, PIGS, RNF113A, ARSG, TRPC5, SCRT2, ZNF675, MBTPS2, ZC3H7B, CIC, PTGR3, ZNF430, NONO, NUDT10, CLUL1, VPS53, ZNF540, BAIAP2L2, MOCOS, NPAS1, KLK10, MAGEH1, AR, NIPSNAP1, KRT23, PRRT2, SSTR2, ZCCHC18, KLK7, RPAP1, LDAF1, YBX2, PIK3R2, HNRNPL, ATRN, ZNF585A, WDR25, HLCS, PSMD3, GSK3A, GEMIN7, ZNF74, EPB41L1, ESCO1, NUMBL, CTCF, NPTX1, SEC23B, SKA1, DNAL4, ZNF554, CHRNA4, SNAPC2, TBC1D16, TM9SF4, SPATA2, TBKBP1, C17orf75, ANKRD29, SIN3B, KCNG1, PHLPP2, HCN2, LENG9, ZBTB45, ZNF774, PGAP3, SPHK2, ZNF66, MCOLN1, STMN3, GLG1, CSNK2A2, FAAP24, TMEM35A, ZNRF1, THUMPD1, ZNF335, RASL10A, ANKRD24, NCAN, NOVA2, RHOXF1, SPINT2, GLA, PALM, CYB561, TIMM22, KAT14, ATP6V0D1, PIP5K1C
Column: elife-70779-fig8-data2.xlsx-Raw_enrichment_results-Unnamed_1748
Caption: of the adjusted p-value of each term. See also Figure 8—source data 1 and **Figure 8—source data 2**  Enrichment results of the genes in the consensus module (colored ‘turquoise’)

Genes (107): RAB3A, MAGEH1, CATSPERG, TUBG2, CIC, PIM2, RMC1, SLC24A3, NEURL4, HTR2C, TTC3, ZNF829, ZNF556, DLGAP4, SIPA1L3, GLA, DNAJC5, NLRP2, CITED1, GEMIN4, BCAS4, PSMD3, ZFP92, KIF3B, GRIA3, NOMO1, CA11, ADCYAP1, FHOD3, MSL1, POLR3F, CAMSAP3, ARMCX1, REXO5, TEF, SLC12A5, FBXO27, CTXN1, COG1, ZNF821, ZNF714, MISP, UNC45A, NECAB3, NUDT11, TMEM255A, PAFAH1B3, KRT17, BAIAP2, BBC3, ABR, CRYM, CDIPT, MYO15A, SGSH, ATP9A, LIAT1, SSTR2, PPP5C, ZNRF1, VPS39, PSMD11, GALR1, ZCCHC3, ZNF875, PRR14L, ACACA, ACE, CARMIL2, TMEM184B, ADISSP, TJP3, SHD, PARN, ACOT9, KLK10, MRPL10, PPP1R37, ZNF681, OCEL1, ALDOC, ZNF430, SYNJ1, SCARF2, NF2, POLRMT, AP1B1, PJA1, YJEFN3, EGLN2, BEGAIN, RADX, NPTXR, AVP, SRSF6, IGLON5, GPATCH1, DCC, USP51, ZFP1, TTC39C, FAM110A, GINS3, PHLPP2, KCNQ2, DHRS11, FAM133A
Column: elife-70779-fig8-data2.xlsx-Raw_enrichment_results-Unnamed_1749
Caption: of the adjusted p-value of each term. See also Figure 8—source data 1 and **Figure 8—source data 2**  Enrichment results of the genes in the consensus module (colored ‘turquoise’)

Genes (106): COG1, GLOD4, ADAT1, FLOT2, RRN3, ZNF493, ZNF726, PNPO, PDE4C, UBQLN2, CILP2, CBX7, NPIPA2, PNMA8A, RNF128, MEIS3, MRM1, L3MBTL1, GRIK5, RCCD1, MAP1LC3A, DCAF12L2, ZNF875, RSPO4, ARMCX3, PRR19, ARMCX1, KCNJ4, HAS1, CABYR, NDRG4, DNMT3B, SREBF2, ZNF106, VSIG10L, DNAJC28, KLHL13, ZNF569, HAP1, ANKRD29, GGN, CDK5R1, PSMD7, MSL1, KCNH6, ZFP1, PABPC1L2B, CCR10, EIF2S3, ZNF512B, YWHAH, TADA2A, DLK1, NRSN2, FSD1, LRFN1, OTUD5, FGF22, NKPD1, SLC66A2, SLC26A11, ZNF57, LDAF1, TENM1, PDZD9, ZFP64, CRK, DIAPH2, MBD2, PLPPR3, C1GALT1C1, DYRK1A, RIT2, PVALEF, RBBP9, MATK, NEFH, NAA20, RAB37, WDR88, DSN1, NALF2, LZTS3, MAGED1, TMEM145, CABP7, VPS53, SEZ6L2, ELAVL1, ALKBH5, ATP2B3, EEF1A2, CLEC4G, CDH22, DPF1, NLGN2, RDH13, ZNF821, CDC25B, FUT1, PARD6A, RAPGEFL1, ABHD8, MOCS3, KLHL22, LPIN2
Column: elife-70779-fig8-data2.xlsx-Raw_enrichment_results-Unnamed_1750
Caption: of the adjusted p-value of each term. See also Figure 8—source data 1 and **Figure 8—source data 2**  Enrichment results of the genes in the consensus module (colored ‘turquoise’)

Genes (108): GEMIN4, ZFR2, ZNF681, SPINT2, GSS, DHDH, HAS1, SMARCA1, FSCN2, ZNF521, PSMD7, KLHL10, DCAF12L2, VSTM2B, BLCAP, LRP3, CRYM, VPS33B, TFE3, MPND, PDK3, KCTD13, TBC1D8B, BEX5, PCDH19, C2CD4C, ACACA, VAT1L, TMEM74B, ZNF570, ASIC2, POLR2A, IGSF5, ADAT1, ARMCX3, MEGF8, STMN3, GRIA3, MRM3, MIEF2, DUSP14, PI4KA, CYP24A1, ADAMTS10, KCNG1, TOX2, NPIPA5, GOT2, RRN3, TTC39C, TGFBR3L, TP53RK, SYN3, AP5S1, ENDOV, RYR1, SSBP4, PBX4, PABPC1L2A, RTL1, TNFRSF13C, WIPF2, ZNF208, FADS6, GART, CFAP61, EEF2K, TMEM145, EPS8L1, AZU1, NHSL2, CCDC157, ZNF77, DDA1, GFOD2, BECN1, PNMA8B, MAP1LC3A, DDRGK1, ARK2N, BLOC1S3, TRIB3, DHRS13, THOC5, TIMM50, ZNF649, SPIN3, ZNF574, PRC1, GLG1, RAB37, SPRED3, PALM, PNCK, CCDC47, RAPGEFL1, SLC43A2, SLC8A2, WDR44, SAMD10, DLGAP1, NFE2L1, RAB27B, JOSD1, SYNGR1, SEC23B, FAM156A, LRRC57
Column: elife-70779-fig8-data2.xlsx-Raw_enrichment_results-Unnamed_1751
Caption: of the adjusted p-value of each term. See also Figure 8—source data 1 and **Figure 8—source data 2**  Enrichment results of the genes in the consensus module (colored ‘turquoise’)

Genes (110): TRMT2B, POLR3E, CABYR, ZNF562, PGRMC1, MMP24OS, GH1, NPTX1, CDYL2, GGT7, TVP23B, XK, NF2, CDC6, CDH8, PDZD4, VAT1L, BMERB1, ELAVL1, OCRL, DEDD2, MISP, UBE2Z, INSM1, ZNF540, TBC1D3L, SMIM45, RILP, SMARCA1, EXOC3L2, KCTD2, ARMCX2, VPS33B, TADA2A, FAAH2, LARGE1, ZNF649, CCDC120, SV2B, SRXN1, NNAT, TLE6, SELENOV, XIAP, RTL5, VSTM2B, ZNF14, RYR1, ATCAY, DOC2A, MEGF8, DNAL4, GTPBP3, WDR7, LHB, PPP1R12C, SENP3, GPI, GLOD4, ARHGDIA, PDZD9, SNAP29, C19orf12, PANK2, FKBP1A, THAP11, TMEM132E, ACLY, UBXN6, FADS6, HSP90AA1, SHC2, NPIPA5, TAF4B, TIMM22, SIPA1L3, PCP4, SPIN2B, SEZ6, MED16, NAP1L2, TSPYL2, KCNB1, AKAIN1, TSC22D3, PTGES3L, ARK2C, GLG1, CATSPERG, CALM3, SAMD10, OPRL1, KPTN, DOK5, DNAAF9, ZNF91, SLC5A3, HNRNPL, MGAT3, FITM2, HAUS2, ATP9A, ARMCX5, ZNRF1, ZNF615, SEC14L4, ELL, CNFN, NAA20, WIPF2
Column: elife-70779-fig8-data2.xlsx-Raw_enrichment_results-Unnamed_1752
Caption: of the adjusted p-value of each term. See also Figure 8—source data 1 and **Figure 8—source data 2**  Enrichment results of the genes in the consensus module (colored ‘turquoise’)

Genes (110): ZNF93, RGS9, CBLN4, ZNF521, ZNF541, MRM3, SIPA1L3, SEMA6B, TMEM62, ZFP1, CENPN, GGN, FGD1, SYT5, PRDM15, P2RX6, CDC6, NMRK2, ADSL, PHOSPHO1, DACT3, HCN2, ST8SIA2, CRK, ARMC7, ASB12, LOC102724200, EEF2K, ZNRF1, BEAN1, RASD2, KRT17, DPF1, SLC25A14, CITED1, REX1BD, RPA1, CCNE1, ZNF830, RUNDC1, WDR45, MARK4, ZNF385C, CABP7, ZNF675, DRP2, MMP24, ST8SIA3, R3HDM4, RPTOR, GIT1, PTGIS, L1CAM, SEPTIN3, SERINC3, CAPN12, GNA11, SACK1G, GPRASP1, ZNF575, ZNF615, EPB41L3, CHIC1, LIN7B, SCRT2, RNF24, NPTXR, ACSL4, NAPB, CHAF1B, EDC4, ZNF839, SLC35E4, ADAMTS10, SHFL, EID2B, NKRF, CDYL2, PPP2R1A, UTP14A, ABCC1, GSS, CFAP61, DCAF12L2, PDCD2L, SIRPA, DUSP14, BEX5, SV2B, C19orf12, RINL, MAFG, ZFP64, TCEA2, UNC13A, FXR2, ZNF526, CNFN, BMERB1, KCTD1, KCTD2, VSTM2L, ZXDB, GPR179, TSPAN7, ATRN, CDR2, ST8SIA5, TLCD3B, PLPPR3
Column: elife-70779-fig8-data2.xlsx-Raw_enrichment_results-Unnamed_1753
Caption: of the adjusted p-value of each term. See also Figure 8—source data 1 and **Figure 8—source data 2**  Enrichment results of the genes in the consensus module (colored ‘turquoise’)

Genes (109): TAF4B, LOC102724594, ZNF681, USP27X, RNF215, MYADML2, PJA1, POLR3E, CDH2, KCNH4, ATP6AP1, HAP1, TIMM22, SMARCA1, MAGED2, FAM174B, SLC43A2, RLIM, CMTM1, ANGPTL6, CASK, FAM110A, ZSWIM9, CCNE1, HS3ST2, PPP6R1, TSHZ3, B9D1, SHBG, C19orf73, ADISSP, UQCC1, ADAT1, TIPE1, CBX6, SLC25A14, MCHR1, GPRASP2, NOMO3, CCNDBP1, STRN4, DYRK1B, TCF20, INSM1, CMIP, XRCC1, TFF3, JPT1, TMEM59L, B4GALT5, ARMC7, MMP24, SPRED3, CORO6, GPRASP1, OPRL1, HNRNPL, HDHD2, STK35, DDX28, ADRA1D, TTI1, GLA, RBFOX2, LIG3, MAP1S, SIM2, DPF1, TMEM200C, ZFP1, POLRMT, ZNF528, SLC7A4, MAPK3, RTL9, OSBP2, AMER1, STK26, ST8SIA2, KISS1R, SYNDIG1, CENPN, PPP2R1A, ABCC1, ERCC2, PKIG, VAT1, NEDD4L, SOCS7, AZU1, CYP24A1, NXPH3, ZNF181, ZNF682, GPR179, PHLDB3, RTN4RL1, EEF2, FBXO27, SEPTIN6, SPINT2, BAIAP2, CACNG5, CELF5, ZNF317, PMEPA1, NAP1L2, GSK3A, TRAF3
Column: elife-70779-fig8-data2.xlsx-Raw_enrichment_results-Unnamed_1754
Caption: of the adjusted p-value of each term. See also Figure 8—source data 1 and **Figure 8—source data 2**  Enrichment results of the genes in the consensus module (colored ‘turquoise’)

Genes (108): RNF113A, ICAM5, KLHL26, APMAP, BEX1, GGA3, RILP, CDH13, RYR1, SLC16A2, RSPO4, FZR1, CATSPERG, FAM174B, GRP, NAPB, TMEM143, NBR1, RBM11, TMEM191C, NOTUM, LOC102724200, AMN, RRP7A, ZSCAN29, VAT1L, GDI1, SOCS7, PVALEF, UQCC1, USP31, CMTM4, FKRP, EPOP, GPRASP2, ESRP2, INPP5J, RAD51D, KRABD4, SPINT2, DPH1, LRFN1, ARMCX3, FOXRED2, TINCR, ABR, HS6ST2, OR7D2, ZNF575, HLCS, USP51, FXYD7, SEC14L4, ARHGAP28, PAK3, KCNN1, RNF112, CMIP, ADAT1, ZC4H2, CTIF, ZNF48, NEXMIF, ACLY, DOK5, TSHZ3, PPFIA3, RINL, CIC, ZNF534, YWHAB, LRRC28, SPATA2, KLHL10, ZNF626, SLC25A17, FGF22, SLC32A1, TMC2, KCTD1, RAB22A, NALF2, BRSK1, JPT1, CDC25B, EFNB3, PRNP, ATP6V0A1, SPOP, SLC37A1, ANKRD27, CACNG4, POLR2E, ZNF610, OCRL, SLC6A4, POLR1G, CLCN5, CBX7, ARHGAP36, KCNN4, CDR2, B4GALT6, ZNF726, SPAG4, MED16, PSMC4, ZBTB7A
Column: elife-70779-fig8-data2.xlsx-Raw_enrichment_results-Unnamed_1755
Caption: of the adjusted p-value of each term. See also Figure 8—source data 1 and **Figure 8—source data 2**  Enrichment results of the genes in the consensus module (colored ‘turquoise’)

Genes (109): VAT1L, NF1, UBQLN2, NECAB2, HS3ST2, ZNF689, CRTC1, COASY, EPB41L1, ZNF66, TOMM34, ZNF780B, SLC23A2, RPA1, CHD3, ACTR5, UTP14A, LOC102724594, SLC47A1, NUDT10, CBARP, NOP56, CDH2, BCAS4, MYO5B, TMEM255A, PTPRM, GAREM1, CATSPERG, ARHGAP35, CACNG1, EIF4ENIF1, LBHD2, NLE1, SLC9A7, GPC3, TIMM50, FOSB, TJP3, TMEM74B, SPAG4, PAFAH1B3, DYRK1A, VAPB, CACNG2, R3HDM4, UPK1A, AP5S1, CDYL2, WDR4, ANKRD27, SYNGR1, ZC3H12B, ZNF528, UBE2L3, ENTPD6, UBL4A, GGA3, SLC35E4, ZDHHC15, GPRASP3, LYSMD4, L3MBTL2, RAC3, CDH13, EARS2, GGN, ZGLP1, HNRNPL, FSCN2, CA7, ZNF426, CBLN4, PACSIN2, ZNF28, PALM, ZNF385C, HSD11B1L, ARMCX2, SLC17A7, RAB9B, RLIM, PIP4K2B, C19orf12, FAAP24, RNF152, EPOP, STK26, ARL4D, ACLY, FBXO27, SGSM2, IL11, NONO, XRCC1, SYNGR4, CREB3L3, ZNF235, KLHL13, CRK, NPIPA7, LRRC28, SYNDIG1, FAM117A, PLA2G15, TUBGCP4, GRB2, NRIP1, MAST3
Column: elife-70779-fig8-data2.xlsx-Raw_enrichment_results-Unnamed_1756
Caption: of the adjusted p-value of each term. See also Figure 8—source data 1 and **Figure 8—source data 2**  Enrichment results of the genes in the consensus module (colored ‘turquoise’)

Genes (106): MISP, KIRREL2, EID2B, SNPH, LASP1, AURKA, CDYL2, PTPRA, USP25, YPEL1, RBM11, AKAP10, BEX1, HS6ST2, ZNF630, IRGQ, AR, SLC43A2, ARHGAP36, FDX2, PIP4K2B, PKNOX1, PSMD12, WDR44, RANGAP1, RHOT1, CENPN, ZNF229, SLC38A8, UBE2S, PPP1R16B, AP2B1, MOSPD1, CITED1, KCNH4, TDRD12, MLX, NECAB2, KCNJ14, ANKRD24, PIK3R2, MCAT, TP53BP1, SPRED3, OSBP2, GPATCH1, DUSP3, ZCCHC18, NPIPA9, MGAT3, PISD, SCAF1, APMAP, RRAD, MEGF8, PYGB, MBD1, LYSMD4, EVPL, PVALB, MAGEE1, SYS1, KISS1R, DLGAP4, RELCH, EFNA2, CCNE1, MNT, ATCAY, UBFD1, KCNAB3, RTN4RL1, USP31, B4GALT6, SPIN3, ARHGDIA, NPAS1, B3GALT5, SLC7A6, RAB12, RTN2, GNAS, KAT7, C1GALT1C1, ZNF780A, FBXO27, DUS1L, CDS2, MLLT1, ASXL3, LRFN1, CFAP119, PIN1, ZNF468, PANK2, ZNF493, G6PD, CERS3, NUDT11, PHF20, ZNF28, EIF5, NEXMIF, HOMER3, GRB2, ADNP
Column: elife-70779-fig8-data2.xlsx-Raw_enrichment_results-Unnamed_1757
Caption: of the adjusted p-value of each term. See also Figure 8—source data 1 and **Figure 8—source data 2**  Enrichment results of the genes in the consensus module (colored ‘turquoise’)

Genes (106): FASN, RASL10B, FKBP1A, MBTPS1, EARS2, ZNF91, IKBKG, BBC3, C17orf75, NRIP1, GAREM1, SUGP2, PIGT, TRMT61A, RADX, LASP1, PRMT1, OPA3, RETREG3, ZC3H7B, APP, CSTF1, CNFN, PAFAH1B1, EVPL, U2AF1, TNFRSF11A, SLC38A8, LRFN3, RNF24, TSHZ3, ATP6V0A1, MAPK1, GSPT2, RTL8B, ZNF628, PABPC1L2B, MIEF1, NOL4, EIF4ENIF1, ZNF468, EEF2, TCEAL1, ITGA3, PLPPR3, GDE1, MPP3, POLR2E, KCNN4, GPC3, MAP1A, MTCL1, DCTN5, PSPN, IGSF5, PJA1, BEX5, ZDHHC15, SHD, CENPN, DPH1, EPB41L1, LRFN1, TTLL12, CERS3, MAFG, RILP, MAP3K10, PWWP3A, PRR14L, CDH13, ASB7, FBXL19, ZNF180, ATRX, ZNF845, CYTH2, USP22, ENTPD6, FAAP24, ZCCHC12, PORCN, KCTD17, TRMT6, TIMM50, PRMT7, RAB3A, SACK1D, GINS1, KPNA2, PLXDC1, CDKN2D, RYR1, SKA1, MOCS3, GNRH2, SHFL, GRIA3, GALR2, WDR88, ALOX12B, DYRK1B, SPIN2B, SLC9A5, NDRG3, EDN3
Column: elife-70779-fig8-data2.xlsx-Raw_enrichment_results-Unnamed_1758
Caption: of the adjusted p-value of each term. See also Figure 8—source data 1 and **Figure 8—source data 2**  Enrichment results of the genes in the consensus module (colored ‘turquoise’)

Genes (106): PPIP5K1, COASY, RNF157, LRRC36, RPA1, BAG5, SLC25A41, FSD1, SMPD3, SULT2B1, PGK1, THUMPD1, LRRN4, ADRA1D, PDK2, QPCTL, TOP1, HSDL1, LSM14B, ALOXE3, BEX1, CPT1C, GINS1, PABPC1L2A, MAPRE2, CAPN12, CMIP, CBARP, KCNJ12, TM2D3, KCNG1, CACNA1I, RNF128, ZNF222, GGNBP2, DSN1, ARSG, ATRX, PHLDB3, ADAMTS5, CHP2, DEPDC5, NANP, SYNE4, ZNF845, TUBG1, PSMC4, SMIM10L2B, LASP1NB, MYADM, CSNK1D, APC2, LRP3, AZU1, PSMD11, STX1B, NECAB2, ANKRD27, PISD, WFDC2, YIPF2, GPATCH1, SSTR3, PRDM15, DCAF12L2, ZCCHC2, ASB7, GDE1, SELENOV, DCC, SSBP4, NOTUM, ANKRD24, SGSM2, FAM209B, ZNF681, CACNB1, GALR2, MPPED1, TTC9B, ANGPTL6, MBTPS1, TOMM40, USP25, ZCCHC18, RRP1B, FAAH2, CCDC106, DKC1, MPP2, EBP, DLGAP4, ARMC6, NKRF, HPRT1, TEF, MAGED4B, VAPA, AVP, SIRPA, NOL4, RAP1GAP2, NALF2, PPM1F, MEIS3, UBFD1
Column: elife-70779-fig8-data2.xlsx-Raw_enrichment_results-Unnamed_1759
Caption: of the adjusted p-value of each term. See also Figure 8—source data 1 and **Figure 8—source data 2**  Enrichment results of the genes in the consensus module (colored ‘turquoise’)

Genes (107): NANP, REX1BD, P2RX5, FAAP24, SPHK2, FOXK2, PTPRT, ARHGDIG, SMARCA1, TBC1D8B, ZNF575, TBC1D25, REXO5, ZNF331, GPI, AP2A1, PPP1R13B, NDRG3, MNT, HSDL1, CLPTM1, TUBG2, ZNF223, CDH13, ADSL, ZNF668, NOS2, PRKCB, ACOT8, DLG3, TCEAL1, RAE1, RAC3, THUMPD1, SLC25A23, EID2B, MBD2, STK35, MPP1, TIMM29, NAPG, ZNF780A, ELFN2, PLK5, SS18L1, ZNF726, RADX, DCTN5, MPND, R3HDM4, ZFP90, CDH7, HSD11B2, CHODL, SMIM10L2A, PRNP, BMP2, ICAM5, SSTR2, SULT4A1, CKMT1B, DYRK1B, HNRNPL, HES7, EFNA2, MAPRE2, SEPTIN6, CCNP, DESI1, PLXDC1, CDK5R1, ZXDB, TSPYL2, INO80C, PGK1, RPS6KA6, ATP9A, RTN4RL1, PRKCG, SHD, DEPDC5, DHRS11, MCTS2, PRPSAP1, NNAT, ADAD2, PABIR2, RNF157, LZTS3, ZDHHC15, ZNF280B, DMWD, SLC8A2, ZFP28, STAC2, TFF3, WDR88, SAMD14, SLC25A42, ALKBH6, LSM12, MLX, TM2D3, PDXK, SLC38A8, YWHAH, CCT8
Column: elife-70779-fig8-data2.xlsx-Raw_enrichment_results-Unnamed_1760
Caption: of the adjusted p-value of each term. See also Figure 8—source data 1 and **Figure 8—source data 2**  Enrichment results of the genes in the consensus module (colored ‘turquoise’)

Genes (107): CAMKK1, ASIC2, RAB40B, TDRD9, CCR10, APC2, DPH1, GEMIN7, PDCD2L, NECAB2, NCAM2, SLC39A6, RTL8B, PDXP, PMEPA1, MCHR1, MYADM, HDX, PGAP6, MYPOP, ZNF235, TMEM59L, ZNF546, REXO1, CDH3, FDX2, AMER1, ZNF470, CTSA, COG1, SRSF6, MEAK7, RINL, GATD3, G6PC3, PRPSAP1, UTP14A, KISS1R, PPP1R9B, GPATCH1, DYRK1B, KPTN, VSTM2B, ADAD2, MCTS2, FRMPD3, XRCC1, DBP, CLIP3, FSD1, NOP56, CHP2, HRH3, STRC, ZFP64, RNF128, PCSK1N, TPX2, TMX4, SLC37A1, MBTPS1, UPF3B, VAMP2, WDR7, FBXO27, INO80C, CACNB1, RAP1GAP2, LRP3, MRM1, CDS2, RETREG3, PLD3, FBXL20, GNAL, VSTM2L, TIAM1, CACNG7, REXO5, PRSS8, CACNG3, CRB3, SLC9A6, DUS1L, PNPLA5, TMEM97, RFPL2, ZFY, UBE2O, ATP6V0D1, ATRX, YWHAH, ARHGDIG, MEI1, UBXN6, TTC9B, ZMYM3, BORCS8, TMX3, LDAF1, APOOL, DSN1, FGD1, SPC24, ZNF473, DDRGK1, GNAZ
Column: elife-70779-fig8-data2.xlsx-Raw_enrichment_results-Unnamed_1761
Caption: of the adjusted p-value of each term. See also Figure 8—source data 1 and **Figure 8—source data 2**  Enrichment results of the genes in the consensus module (colored ‘turquoise’)

Genes (106): CYGB, KCNC3, TUBB4A, SARM1, AIRE, MOCOS, SMIM17, HSDL1, ZNF335, MPND, ZNF181, ZNF711, ST13, PLCB1, RFPL2, NHSL2, PGK1, WDR4, APOOL, ZC4H2, TANGO6, PGAP6, HEMK2, TMEM132E, L3MBTL1, DNAAF9, PRPS1, RAB11FIP3, RTL8C, STAC2, ZNF780B, IRGQ, XKR7, FBXO27, ACACA, GCAT, PRSS36, CABLES2, CCNP, SEMA6B, UBE2O, LARGE1, FASN, SLC38A8, KLHL26, RAB22A, PTPRA, CYP24A1, TTI1, RAB37, TUBG1, RAB3D, USP10, P2RX5, ASPG, NCAN, PPP1R37, ATP2A3, ZNF233, HDAC5, ZNF529, SLC35A2, CHMP1B, NDEL1, PNPLA3, BLCAP, POLR2E, NEUROD2, NAPA, PLK5, STK26, NEDD4L, TPX2, CKMT1A, HUNK, CACNG8, KLF16, C19orf12, DOK6, TBCD, ACSL4, WFDC1, CRYM, XYLT2, CARMIL2, ZCCHC18, LDAF1, SLC39A6, ZKSCAN2, BCR, SGSM2, SREBF2, PDE4A, GPI, CACNG7, LRFN1, NOVA2, RNF113A, CA11, USP51, HIPK4, PRKCB, FGF13, PSMC4, CNTNAP1, TRMT6
Column: elife-70779-fig8-data2.xlsx-Raw_enrichment_results-Unnamed_1762
Caption: of the adjusted p-value of each term. See also Figure 8—source data 1 and **Figure 8—source data 2**  Enrichment results of the genes in the consensus module (colored ‘turquoise’)

Paper: PMC9005191 (part 130 of 167)
